Gene lists read by software from the paper's tables and supplementary files (Rummagene). Names were converted to human gene symbols, whatever the organism studied; row order is not kept.

Genes (5): RPS18 PPIA YWHAZ RPL13A UBC
Column: 13287_2023_Article_3407.pdf-2-Reference_gene

Genes (5): GDNF NGF BDNF NTRK2 NTRK1
Column: 13287_2023_Article_3407.pdf-2-Target_gene

Paper: PMC10362751
